Paper: PMC11718162
Source: Rummagene, which extracts columns of genes from supplementary tables. Genes are given as human symbols even where the study used another organism, and not in the table's order.

Column: 41467_2024_55763_MOESM9_ESM.pdf-6-TREM2_TREML2
Genes (13): ABCA7, APOE, CD2AP, CLU, CNTNAP2, FERMT2, GLIS3, NDUFAF6, NECTIN2, PTK2B, SLC24A4, SPPL2A, ZCWPW1

Column: 41467_2024_55763_MOESM9_ESM.pdf-10-HS3ST1_LINC02360
Genes (14): ABCA7, APOE, CD2AP, CLU, CNTNAP2, FERMT2, GLIS3, LRAT, NDUFAF6, NECTIN2, PTK2B, SLC24A4, SPPL2A, ZCWPW1
